Gene lists read by software from the paper's tables and supplementary files (Rummagene). Names were converted to human gene symbols, whatever the organism studied; row order is not kept.

Genes (58): SOX17, HS2ST1, MDFIC, GIT2, NACA, PML, PER1, TBX1, PHF8, PIGO, LCP1, SP3, HSPA8, MACC1, HES4, TMED4, RPL9, RPS18, PSMA3, PROX2, NECAB3, RFC3, ZSCAN10, NEDD4L, PTK2, MBNL1, RPS6KA2, PTMA, ROR2, MORC3, PAWR, VPS4A, RFC4, RPH3AL, UHRF1, NGFR, TNIK, RYK, NTNG1, SALL4, SCN8A, WRN, HDAC9, SLC22A5, PBX4, PARP10, LEPR, HINFP, PDK2, MAP3K1, MNT, TBC1D2, SULT1C4, NCBP2, PKIG, MEF2C, SOAT1, PRPF8
Column: cb500018s_si_002.xls-Supplemental_Table_4-Unnamed_170
Caption: cb500018s_si_002.xls

Genes (57): PITX3, LGALS3, STRN3, PTPN18, RLF, UIMC1, MIER2, PLAGL1, TNFRSF10A, GLG1, MED30, SGK3, MDFIC, NKAP, HELLS, XYLB, RPS24, NTNG2, PAX6, RPLP1, TBX6, HTATSF1, WRN, PSMA4, RPS23, SAR1B, PCF11, RYK, PIGU, PFKFB1, MRPL2, TBCD, MCM6, TNK2, PSPC1, POU4F1, SPEF2, SMARCA2, NEIL2, HES6, HS3ST3A1, HINT1, MACROD1, SULT2B1, SP3, MCCC1, NFIA, MAP4K5, LEF1, SATB2, CAVIN1, PHF5A, PASK, PSMA3, NCOA6, RPH3AL, NAE1
Column: cb500018s_si_002.xls-Supplemental_Table_4-Unnamed_171
Caption: cb500018s_si_002.xls

Genes (59): NARS2, PFKFB3, PML, PBRM1, SLC22A5, MITF, MED30, TNIK, RBL2, HIC1, PTPN21, SAR1B, GLI3, MRPL22, MAPK1, HES2, PLCD3, SECTM1, MAFA, HES4, RPS6KA2, MEF2C, XYLB, RYK, HRAS, TNNT2, MDFIC, UPF3B, RPS15, NUPR1, PSMB2, PIM2, HUS1, STRN3, YME1L1, NEK11, PSMA4, PCGF6, TCF4, MCM6, NFKBIZ, RPS24, TESC, SULT4A1, SCAP, NCOR2, ST3GAL2, HSPA8, NKX2-1, PDE5A, LETM1, SCN8A, SUMO2, PRAME, SMC5, LSM5, PHF8, RNGTT, PTMA
Column: cb500018s_si_002.xls-Supplemental_Table_4-Unnamed_172
Caption: cb500018s_si_002.xls

Genes (58): ST6GALNAC4, PRDM2, GLRX2, NDST3, CAVIN1, YTHDC2, NEK5, PSMB2, HES6, SCARB1, NKAP, PBX1, NCBP2, RPS18, SMARCA2, P2RY1, SUMO2, RPL13A, MIER2, HINFP, VPS72, NLGN1, RELB, LGALS3, TRADD, PCNA, PINK1, POU4F1, MACC1, NR3C1, PTPRJ, HTR7, MRPL3, MAPK15, MAFK, SFRP1, SECTM1, PDE6G, MEF2C, TOLLIP, RPS7, SCN8A, HTATSF1, PIM2, MDFIC, SGK3, MRTFA, YME1L1, TCF7, RRN3, HES4, PSMD4, HYAL2, TGFBR1, TBL1XR1, MED30, PLXNA3, SPAST
Column: cb500018s_si_002.xls-Supplemental_Table_4-Unnamed_173
Caption: cb500018s_si_002.xls

Genes (58): RFC3, TICAM1, MITF, MLXIPL, SFRP1, LHFPL5, PRAME, SCARB1, HIP1, MTMR4, P2RY2, MAPK6, MED30, PELP1, SGK3, MEF2C, PKN3, PINK1, PMP22, NKX2-1, TPK1, PXN, RPL22L1, NOP2, HES6, TBL1XR1, HUS1, MACROD1, NUPR1, SLC22A5, PITX3, RPL9, PBXIP1, WDR5, PSMD4, TLK1, PDGFRA, TBX1, YTHDC2, TCF7L1, ID4, RPS23, NDUFAB1, TRIM13, SFRP2, MAK, RRN3, MIER2, PRMT2, RBL2, HIC1, NEK7, SPEF2, NCOA6, PSME2, GNG7, ST8SIA4, SMC5
Column: cb500018s_si_002.xls-Supplemental_Table_4-Unnamed_174
Caption: cb500018s_si_002.xls

Genes (56): HMG20B, SPAST, SRP54, RLF, POLR1B, MEF2C, MRTFA, PRDM2, TEAD2, TNIK, HINFP, RAB6A, MXI1, MTRR, TIPRL, LIMCH1, MAML2, TBX1, SLC22A5, PCGF6, MAPK9, PSME2, MIER2, PER1, PRMT5, PDK1, IGF1R, MTX2, SIAH1, RPLP1, TRIM24, RUNX1T1, SMARCA2, PAFAH1B1, PKIG, HYAL2, RELB, NELL2, SKIC8, SCUBE1, MITF, SFRP2, MAFA, PTK2, PKN3, OAS1, PLK4, NEDD4L, NCOR2, STK32B, HIC1, NPAT, RPL9, RPS24, GNMT, TCF4
Column: cb500018s_si_002.xls-Supplemental_Table_4-Unnamed_175
Caption: cb500018s_si_002.xls

Genes (58): TXK, IDH3A, RPLP1, GPBP1L1, MAFK, P2RX4, POU3F2, MIER2, NSD3, LINGO1, HIP1, RNGTT, MYO6, TNK2, PHF13, SIPA1L3, SIAH1, MLXIPL, TCF7L1, NEURL3, RXRA, PLAGL1, MXD1, SPEF2, MAPK1, RFC2, NEDD4L, HNRNPF, PSPC1, SELENOW, PDE4C, PTPN18, STK32B, PRMT2, PDK2, STK32C, TRIM5, PLOD2, PAX6, RPS7, MAPRE2, MRTFA, NFIA, SMARCA2, IFI35, SIN3A, NR3C1, HINFP, RAF1, PRNP, TNFRSF10A, SMC5, PLK4, TCF4, MUC20, IGFBP5, TFAP2A, RPS15
Column: cb500018s_si_002.xls-Supplemental_Table_4-Unnamed_176
Caption: cb500018s_si_002.xls

Genes (58): PTBP2, PRMT5, SIRT7, SIPA1L3, RPN1, RRN3, SLC2A1, MORC3, MARK2, PROX2, NACA, PHF5A, POU4F1, P2RY1, IDO2, PDE5A, GRB10, IL23R, PBRM1, MLXIPL, SALL4, RPS18, PML, REST, NEIL2, SRP54, PTPN21, NRBF2, HMX3, TRIM59, TEAD2, SPAST, NIN, RFC3, TNIK, TFDP2, IFI6, TCF7L1, STK32C, SMC5, MBNL1, TNNT2, LIPG, MRTFA, WWC1, PFKFB1, HIP1, NFKBIZ, SGPL1, NRCAM, UBB, HOXD10, RPL13A, MAK, STK40, MYOCD, PNPLA8, MXI1
Column: cb500018s_si_002.xls-Supplemental_Table_4-Unnamed_177
Caption: cb500018s_si_002.xls

Genes (59): NRG3, TOLLIP, TNNT2, STYK1, SMARCA2, SIAH1, PPIL4, TERF2, RPS23, NAE1, TEAD2, MNT, MYO6, RPL9, PBX1, ILF2, NFIA, HMG20B, PHF8, GRM3, PPP2R3A, RPS15, PTMA, PASK, HOXA6, STK40, TGIF1, UBC, LMLN, MCCC1, SATB1, RFFL, PRNP, RFC4, XBP1, POU4F1, SPEF2, STK32B, PDGFA, SLC2A1, MXI1, IGF1R, PSPC1, MAML2, MLXIPL, P2RY2, MED30, NKAP, SPAST, RUNX1T1, NACA, KAT6A, PMM1, HOXD13, PTPRJ, NR3C1, TRIM68, PFKFB3, SLC44A2
Column: cb500018s_si_002.xls-Supplemental_Table_4-Unnamed_178
Caption: cb500018s_si_002.xls

Genes (59): SRP54, SULT1C4, VAPA, LOX, RPS24, TPK1, PATL2, STK32C, MNT, POLE4, NAE1, PDGFRA, PRAME, SPEF2, GTF2B, RNF168, PIM2, MAPK1, RXRA, PICK1, PCNA, PROX2, NELFCD, RPLP1, HNRNPF, SLC44A2, NMI, SIN3A, MEF2C, YEATS4, TXK, MYOCD, RPS18, NUPR1, HOXD10, PTPA, CAVIN1, SMURF1, HRAS, NCCRP1, NR3C2, PAFAH1B1, PRKG1, TERF2, NACA, RLF, PUS7, IGFALS, INPP5B, SLIT2, STYK1, SATB2, NFKBIZ, MXD1, INTS8, MCM6, MYO6, TPX2, TESC
Column: cb500018s_si_002.xls-Supplemental_Table_4-Unnamed_179
Caption: cb500018s_si_002.xls

Genes (59): PXN, SULT2B1, SMURF1, IREB2, NCBP2, TRADD, PINK1, THAP1, LPAR3, HOXD10, MDFIC, SALL4, SETD1A, GTF2F2, TESC, NCLN, PRDM2, RNF182, MXD1, UBB, NT5C2, TFAP2A, SOAT1, PITX3, HSPA8, TRIM24, MYOCD, P2RX4, SLC11A2, HOXD13, PTK2, PSPC1, PRKAG2, INPP5K, WRN, ZBTB22, STK40, MFAP4, IGFBP5, SLIT2, PYDC1, STK32B, MBNL1, KAT6A, PAWR, RPS15, PUS7, PDGFA, NPAT, SRP54, POMT2, PER1, MXI1, RPS23, SNU13, RNGTT, RPS7, SUCLA2, PARP10
Column: cb500018s_si_002.xls-Supplemental_Table_4-Unnamed_180
Caption: cb500018s_si_002.xls

Genes (57): RBL2, PASK, SULT4A1, STK32B, MED30, PTK7, PRKCG, CAVIN1, TFDP2, HTATSF1, PAX6, RPS18, KANK2, IL23R, NCOA6, MCCC1, TRIAP1, HRAS, NDUFAB1, SNX14, RASD1, PDGFRA, UBC, SFPQ, GTF2H1, RPS24, TFAP2A, STK32C, NKAP, SATB1, NPM3, PLAGL1, PRMT2, RRN3, SMURF1, TP53INP2, NUDT13, P2RY1, TXK, SLC17A7, KAT6A, RPL13A, PHF8, STYK1, ZBTB4, RNF187, PKN3, SOX17, NACA, RAB6A, MITF, MXI1, HOXD13, IQGAP1, MAK, PPEF1, SYN1
Column: cb500018s_si_002.xls-Supplemental_Table_4-Unnamed_181
Caption: cb500018s_si_002.xls

Genes (54): PATJ, NAE1, PFKFB1, RUNX1T1, SNX14, NECAB3, PTPRJ, GTF2IRD2B, HRAS, P2RY2, PATL2, IRAK2, TGFBR1, PLK4, SNX6, ZC3H8, NCBP2, HUS1, USP18, PIM2, TRIM5, TFDP2, RPS7, STK40, RBBP8, PML, NUDT5, NMI, SIRT7, UBB, NACA, PRMT5, PPIG, MLNR, NCOR2, MAP3K1, SUCLA2, RNF220, RPL22L1, PYDC1, RPS23, MCM6, TRIM24, SATB2, NR3C1, SLC22A5, PRKG1, SP3, MEF2C, KCNIP3, PBRM1, RAF1, STK32C, RBM5
Column: cb500018s_si_002.xls-Supplemental_Table_4-Unnamed_182
Caption: cb500018s_si_002.xls

Genes (56): MGST2, NCOA6, MAPRE2, RASD1, SYN1, RBL2, RPS24, UBC, USP33, NARS2, STK40, IREB2, RNF41, STYK1, TGFBR1, POLI, SOX17, PBX1, RRN3, SETD1A, PGF, KCNQ1, INPP5B, NECAB3, ZFP90, PAFAH1B1, HYAL2, RPL9, HSPA8, NECTIN2, MDFIC, MLXIPL, SLC29A2, PRNP, SNX6, STRN3, NR3C2, NAE1, PRKG2, REST, NDST3, NEDD4L, RELB, NCBP2, PKIG, GUCY1A2, NELFCD, RXRA, NAPG, NOP10, TLK1, PAWR, NUP42, PPIL4, TXK, PLOD2
Column: cb500018s_si_002.xls-Supplemental_Table_4-Unnamed_183
Caption: cb500018s_si_002.xls

Genes (57): NOP2, PLAAT3, PNPLA8, NEK11, TICAM1, VAPA, POLN, TNIK, PHF8, JAG1, PAX6, KEAP1, MPZL1, ZIK1, SOX7, ID4, NCOR2, NCBP2, SLC30A5, RSL1D1, PRPS2, NEDD4L, MIER2, RBBP8, RFFL, UBB, INPP5K, SFPQ, HTATSF1, NARS2, PASK, PPM1J, SUMO2, MATN1, RAB26, RLF, OAS1, NDUFAB1, SUCLA2, SOX17, UBA2, RPLP1, TGFBR1, NFIA, SALL4, RPS7, MED30, PBX4, RNF7, USP34, PROX2, NRBF2, REST, NELFCD, GZF1, STYK1, NCOA6
Column: cb500018s_si_002.xls-Supplemental_Table_4-Unnamed_184
Caption: cb500018s_si_002.xls

Genes (55): NEK7, WRN, SUCLA2, SLC38A2, NCBP2, TNFRSF10A, RAB3GAP1, SP110, TNK2, ZKSCAN5, TICAM1, PBRM1, MBNL1, NECAB3, NCOA6, RNGTT, PPP2R3A, NFIA, OAS1, PBXIP1, UBB, PAWR, POLR1B, IQGAP1, TBL1XR1, NCOR2, RPN1, HUS1, PITX3, TLK1, STARD13, P2RX4, KANK2, HAT1, RGMB, IGF1R, KHSRP, NPAT, MRTFA, SIRT7, PSPC1, NEDD4L, RUNX1T1, RNF168, RBL2, MRAS, MEF2C, SATB1, VAPA, SOX7, UBC, RRN3, SYN1, PLAGL1, NFKBIZ
Column: cb500018s_si_002.xls-Supplemental_Table_4-Unnamed_185
Caption: cb500018s_si_002.xls

Genes (54): RUNX1T1, NCOA6, ZMIZ2, RAF1, PTPA, P4HA2, HYAL2, MICAL3, WNT1, PBX1, UBC, NFKBIZ, REST, MLXIPL, HDAC1, TPK1, PCBD2, SYN1, IRAK2, RPL13A, SLC39A14, PTBP2, SP8, NKAP, SLC11A2, RPS15, SALL4, RLF, STARD13, PCLAF, MTMR4, MIER2, STRN3, P2RX4, NPM3, NEURL3, PAX6, NCOR2, TLE1, IGFBP5, TNFRSF13C, KCNH8, TBX1, PLCD3, SATB2, TGFBR1, PLXNA3, POLR3A, RNF182, RPS6KA2, UBE2L3, NEDD4L, NFIA, TNIK
Column: cb500018s_si_002.xls-Supplemental_Table_4-Unnamed_186
Caption: cb500018s_si_002.xls

Genes (56): TGFBR1, NR3C1, RIOX2, TCF4, UHRF1, PBXIP1, HDAC4, PABPC4, TNIK, RAI2, KLF13, TNK2, NFIA, SP9, PCGF6, SCARB1, TNFRSF10A, TPX2, SULF2, MUC20, NGFR, PML, RPL9, RGMB, NEDD4L, PPIL4, SLC6A12, RNF187, POP1, PBX1, NKAP, MNT, STRN3, ZNF114, SATB1, IL23R, RPS18, KCNIP3, PAH, SLC25A39, TPST2, NFKBIZ, TLK1, INPP5K, MRTFA, RXRA, PLXNA3, IRS4, WWC1, NKX2-1, CAVIN1, PTK2, RYK, ID4, PPP4R1, NCOR2
Column: cb500018s_si_002.xls-Supplemental_Table_4-Unnamed_187
Caption: cb500018s_si_002.xls

Genes (59): ILF2, PML, PARP12, MLXIPL, PRKCG, HDAC9, NKAP, KCNQ1, MITF, ROR2, PPIG, TNIK, RPLP1, WNT1, ZNF169, TBL1XR1, MYO6, NEIL2, RNF220, TNK2, IGF1R, TCF7L1, RLF, NKX2-1, TRIM24, IQGAP1, NFIA, NPAT, NR3C2, MTRR, NEDD4L, PTK7, PCGF6, PTPA, XBP1, NFKBIZ, SAR1B, SULF2, TPK1, TNFRSF13C, SETD1A, SLC7A7, PCNA, TLK1, NRIP3, SOX17, PYDC1, SALL4, SATB2, PAH, LARGE1, TXK, PBX4, RAPGEF4, SYT9, RPS23, PMP22, ITPKA, UIMC1
Column: cb500018s_si_002.xls-Supplemental_Table_4-Unnamed_188
Caption: cb500018s_si_002.xls

Genes (57): WRN, NKAP, RNF41, IGFBP5, IREB2, TP53INP2, RASD1, PRKG1, TNIK, RNF187, TPX2, UBA2, RDH10, MNT, SLC8A2, TNK2, NAE1, ITPR2, MMP10, PCBD2, SFPQ, TRMT2B, RPP30, TEAD2, NFKBIZ, INPP5K, SEPSECS, PCDH19, SYT9, PDE4C, LARS2, NFIA, KDR, PRAME, TBX1, RRN3, UPF3B, XIAP, NR3C1, RPS24, PAWR, RAB25, NUPR1, TACR1, NMI, PRKAG2, SOX7, NPAT, MXD1, PDGFA, POU4F1, SATB1, NRBF2, NEIL2, PMP22, HELLS, ZNF184
Column: cb500018s_si_002.xls-Supplemental_Table_4-Unnamed_189
Caption: cb500018s_si_002.xls

Genes (55): TXK, RBBP8, NPAT, JAG1, PPP2R3A, RAB26, TBX6, ROR2, TERF2, NGFR, MMP11, SETD1A, NT5C2, SATB2, PAX6, RPS15, LEF1, YAP1, TACR1, TNK2, POLR1B, MXD1, NCOA6, TPK1, PDGFRA, SLC9A2, MXI1, ZNF217, RNF7, P4HA2, NFIA, TBX1, RUNX1T1, IQGAP1, SIRT7, PRDM2, RPS7, TPX2, SP110, HES2, PRKCG, IL23R, VPS72, NR3C1, NKX2-1, NFKBIZ, ITSN1, KEAP1, PDE5A, UBE2G1, PRKG2, PCDH20, RPS6KA2, NRBF2, XBP1
Column: cb500018s_si_002.xls-Supplemental_Table_4-Unnamed_190
Caption: cb500018s_si_002.xls

Genes (57): PBRM1, TP53INP2, UBA2, NRBF2, TPX2, ZFYVE9, SGK3, RPS18, SP8, KHSRP, OAS1, JAM3, UBE2L3, P4HB, NFKBIZ, IRAK2, TPK1, PER1, RRN3, NKAP, MXI1, TBX1, SNU13, NCOR2, ZNF223, JAG1, NPM3, TCF4, TRERF1, TCF7L1, NPAT, PCDH7, ILF2, PRIM1, WDR5, PRMT2, SETD1A, LGALS3, PDE6G, XIAP, NUDT5, SLC11A2, SLC9A8, RBL2, PDGFA, PTPA, RXRA, TESC, PALS1, HES4, UST, POU3F2, SFPQ, RAB2B, NACA, RPN1, PRKG1
Column: cb500018s_si_002.xls-Supplemental_Table_4-Unnamed_191
Caption: cb500018s_si_002.xls

Genes (55): ZNF23, PCDHB15, KLF13, NACA, KDR, WDR5, LSM5, RPS6KA2, TPX2, SNU13, UBE2G1, RBM5, SLIT2, NAE1, PBX1, NKX2-1, RAB5C, PRKG2, TRIM13, OAS1, POU4F1, SALL4, MRAS, PDGFRA, SKIC8, SFPQ, SLC25A39, SP9, TCF7, SIAH1, PAFAH1B1, NR3C1, TFAP2A, NKAP, P2RX4, RUNX1T1, PRAME, NDRG2, RXRA, TCF7L1, ZNF423, IREB2, RSL1D1, HES6, RPS23, TXK, INPP5B, ZDHHC21, SIN3A, UBE2L6, PHF5A, PABPC4, PRMT5, PDGFA, KCNIP3
Column: cb500018s_si_002.xls-Supplemental_Table_4-Unnamed_192
Caption: cb500018s_si_002.xls

Genes (55): SOX17, TRERF1, PSMA3, PBX4, LDLRAD3, HIC1, NKAP, RXRA, NEDD4L, KDR, KEAP1, PER1, TFDP2, PDGFRA, UBA2, REST, PAH, LTA4H, UBE2O, RYK, INPP5K, RPS24, SUCLA2, PPP2R3A, NSD3, PRKAG2, TCF7L1, JAG1, RUNX1T1, ZNF236, SIRT7, SATB1, NMI, SIN3A, ZFP90, NR3C2, TFAP2A, PABPC4, TXK, NAE1, MTFR1, NRBF2, RAB6A, PROX2, TG, P2RY1, UBE2L3, PCGF6, SMC5, PRPS2, NPAT, TRIM24, NARS2, PARP10, PHF8
Column: cb500018s_si_002.xls-Supplemental_Table_4-Unnamed_193
Caption: cb500018s_si_002.xls

Genes (55): NOP10, LEF1, RPS7, SAR1B, RGMB, NR3C1, SIRT3, XYLB, PSMA4, SALL4, PAN2, PCLO, TBL1XR1, NRBF2, RABEP2, SATB2, PIM2, PHF8, UBA2, SOAT1, HINFP, WWC1, PCBD2, PCLAF, PRKCG, MACC1, IQGAP1, PAWR, P2RX4, NCBP2, SOX7, UBE2L6, PDZK1, TGFBR1, PSPC1, SOX17, ZNF264, UBE2G1, MUC20, NMI, UBB, KANK2, PRKG1, OAS1, PASK, SLC11A2, UBE2Q2, KIAA1217, TEAD2, TG, TRIM24, PRPF3, NARS2, NEK11, RXRA
Column: cb500018s_si_002.xls-Supplemental_Table_4-Unnamed_194
Caption: cb500018s_si_002.xls

Genes (56): UBB, PTBP2, NCBP2, PIM2, NGFR, SATB1, PRPF40B, VPS4A, PCF11, UBE2L3, NRBF2, UBE2O, TBX1, SCAP, UBE2G1, PRMT2, ZNF274, KPNA5, PSMB2, PAX6, IRAK2, SLC25A15, KIF26B, UBC, SALL4, RLF, PDE4A, HIP1, XBP1, SOX7, MYO6, PARP4, P2RX4, PATL2, NELFCD, ZDHHC16, NOP2, SP110, P2RY1, TFAP2A, TGIF1, MACROD1, NOP10, KCNH8, NCOA6, SOX17, RRN3, LIPG, PITX3, TGFBR1, SIRT7, RAC1, OAS1, PRKG1, PARP10, PGF
Column: cb500018s_si_002.xls-Supplemental_Table_4-Unnamed_195
Caption: cb500018s_si_002.xls

Genes (52): NKAP, RAF1, UBE2Q2, PBRM1, SATB1, ZNF304, PRMT2, UBE2L3, PDE4B, KCNIP3, TFDP2, TGIF1, SPTBN4, NOP2, PAFAH1B1, NPAT, SETD1A, YAP1, SATB2, ZDHHC21, NCOR2, PARP4, KREMEN2, PAWR, UBE2L6, UHRF1, PTK2, PRPS2, RUNX1T1, RNF187, PASK, SLC25A39, IREB2, TICAM1, PSMD4, KAT6A, UBC, SP110, SP8, SLC35A1, NCOA6, PCGF6, MAFA, PHF5A, TBX6, LPAR3, PABPC4, PKIG, PRPF8, HMG20B, WRN, LAMC3
Column: cb500018s_si_002.xls-Supplemental_Table_4-Unnamed_196
Caption: cb500018s_si_002.xls

Genes (55): PDE4C, SCAP, RAPGEF4, PATL2, UIMC1, SFMBT2, TGIF1, ZDHHC24, PTK7, JAG1, UHRF1, TLE1, LRP5, KSR1, UBE2L6, MAFK, PAH, KEAP1, PSMA3, PLAGL1, PLAAT3, PSAP, NPAT, PARP10, SATB2, YEATS4, PASK, UBE2O, HNRNPF, PRMT5, VPS4A, PCNA, XYLB, SCN8A, TICAM1, PAX6, LCP1, NAPB, SLC7A2, NLGN1, PHF8, SGK3, PBX1, RXRA, NEDD4L, NPM3, PSME2, NCOR2, TCF4, SMURF1, ZNF362, SP9, ROR2, STC1, SP8
Column: cb500018s_si_002.xls-Supplemental_Table_4-Unnamed_197
Caption: cb500018s_si_002.xls

Genes (50): SUCLA2, PBRM1, RASD1, NEIL2, PSMA4, RAB25, SEPSECS, UIMC1, PML, RRN3, PIK3R2, PLAGL1, SFPQ, UBE2O, UBE2Q2, PAWR, SOX17, PDE5A, NPM3, SIAH1, SP9, TMED4, PBX4, ZNF37A, PTK2, SCUBE1, MAK, LEF1, NAPG, HOXD10, YME1L1, UPF3B, TNFRSF10A, SETD1A, MACC1, WRN, TCF7, ZBTB22, KHSRP, SSU72, NEDD4L, NELFCD, NR3C1, PCYT1A, STEAP4, TLE1, NMI, SALL4, KANK2, PRNP
Column: cb500018s_si_002.xls-Supplemental_Table_4-Unnamed_198
Caption: cb500018s_si_002.xls

Genes (51): MAML2, TCF7L1, MAFA, ZNF394, UPF3B, RAB26, TBL1XR1, PBX1, SRP54, PTPN18, NEIL2, SIN3A, PHC2, PBXIP1, ZBTB4, SECTM1, UBE2Q2, PAX6, SFMBT2, ST3GAL2, KLF13, VPS4A, PIM2, SOX7, RUNX1T1, PSMB2, PTK7, LEMD3, PRTN3, XYLB, POU4F1, SETD1A, TMED4, NFIA, NR3C1, TNFRSF13C, LEPR, YTHDC2, NCBP2, TNFRSF10A, STIM1, SKIC8, NR3C2, SFRP1, KCNH8, SATB1, THAP1, RBM47, HOXD13, PLXNA3, PELP1
Column: cb500018s_si_002.xls-Supplemental_Table_4-Unnamed_199
Caption: cb500018s_si_002.xls

Genes (49): SIRT3, RBM5, PML, PBRM1, NFIA, PYM1, VPS4A, PINK1, SFPQ, MAK, NRBF2, SEMA3C, RAB2B, ZC3H8, SFRP2, LEPR, ZNF423, NDUFAF1, PSMD4, TNFRSF10A, WRN, PRAME, RXRA, PSMA3, SKIC8, HRAS, NFKBIZ, SATB2, PTPN21, ST6GALNAC4, LEF1, PBX4, TBX1, LFNG, TP53INP2, YME1L1, PER1, PDE6G, PHF13, TEAD2, NR3C2, SRP72, PCBD2, MAPK1, SP110, STX12, TNIK, KCNIP3, PTPRJ
Column: cb500018s_si_002.xls-Supplemental_Table_4-Unnamed_200
Caption: cb500018s_si_002.xls

Genes (53): RDH10, YTHDC2, TBCE, NRG3, ZFP90, PYM1, PHF8, SFRP1, TNIK, NEDD1, RAB5C, ZNF430, SIRT7, NRBF2, LGR5, LIPG, KEAP1, SALL4, PBX1, WRN, HSPA8, TRIM24, PCGF6, SNU13, MAML2, TNK2, ST8SIA4, TFAP2A, PMP22, NECTIN2, LFNG, TBX6, PTPRJ, WNT1, SP8, SGK3, PSMA4, SV2A, PRDM2, XYLB, NFKBIZ, TRADD, PSME2, SEPSECS, PDGFRA, MBNL1, PBXIP1, SIN3A, SEMA6A, NT5C2, PITX3, PHF5A, PCF11
Column: cb500018s_si_002.xls-Supplemental_Table_4-Unnamed_201
Caption: cb500018s_si_002.xls

Genes (51): WT1, MAP3K1, TXK, SIRT7, SETD1A, PSPC1, LPAR3, PHF8, PBX4, PCNA, NEFL, TRADD, TCF4, ZIK1, RAB6A, PXN, NKAP, SUMO2, POU4F1, SATB1, PSMB2, PLAGL1, TBL1XR1, KHSRP, PCGF6, PFDN2, SLC35A1, LINGO1, MCCC1, TFDP2, NT5C2, SFRP1, SYN1, PHLPP1, XYLB, NUDT5, SIN3A, WNT1, TRIM13, PCBD2, SNU13, LGALS3, TP53INP2, NUP210, PRMT2, RDH12, SFRP2, ZSCAN32, YME1L1, SP9, HTATSF1
Column: cb500018s_si_002.xls-Supplemental_Table_4-Unnamed_202
Caption: cb500018s_si_002.xls

Genes (53): PPP2R3A, TGIF1, TPX2, LPAR3, QSOX1, NUP37, MCM6, SOX17, ZKSCAN5, ZNF440, PCBD2, SFRP2, PBXIP1, YME1L1, NKAP, NEK7, MAP4K5, PSMD4, NUDT5, LRP5, PCGF6, LGR5, PIGO, TGFBR1, PHF8, PHLPP2, SUCLA2, RFC2, PCNA, SIRT7, TBX1, PRMT5, SGK3, OAS1, YTHDC2, XBP1, HUS1, TRIM24, WT1, SFPQ, SATB2, PDGFA, PLK4, PTBP2, RABEP2, TCF7, NMI, TRIM13, SYPL2, KLF13, SMURF1, UBB, RAB3GAP1
Column: cb500018s_si_002.xls-Supplemental_Table_4-Unnamed_203
Caption: cb500018s_si_002.xls

Genes (50): TACR1, SMARCA2, TRIM24, TBL1XR1, MDFIC, TLK1, PDGFRA, RFC3, HYAL2, PCNA, ZNF445, PCF11, SCAP, YTHDC2, MACC1, LINGO1, XBP1, RAB6A, SIRT7, SIN3A, PLXNA3, NUP42, OAS1, SSU72, RAC1, LDLRAD3, TCF7L1, NELFCD, NMI, PTPA, NFASC, SGPL1, LPAR6, PICK1, PIGU, YAP1, PCBD2, TRERF1, PTMA, PSME2, SOX7, TBX6, PDE4A, UBC, TRIM5, MAPK1, ZMIZ2, PRNP, PABPC4, NOP10
Column: cb500018s_si_002.xls-Supplemental_Table_4-Unnamed_204
Caption: cb500018s_si_002.xls

Genes (48): PIGO, PINK1, SMURF1, TNIK, SETD1A, TBXAS1, RAF1, ID4, MAPK15, NOP2, SH3GL1, PRAME, SNU13, CAVIN1, PROX2, ST3GAL2, ADGRL2, TRIM59, MAFA, PCGF6, LOX, SMN1, PDE4B, SIRT7, TBX1, LEF1, MED30, ZNF460, PER1, PIK3R2, TRIM13, P4HA2, PAH, YEATS4, TCF7, RFC4, UBE2L3, YAP1, TRIM5, NUPR1, PDGFA, NOP10, ZNF114, THAP1, PTBP2, PML, TEAD2, SP110
Column: cb500018s_si_002.xls-Supplemental_Table_4-Unnamed_205
Caption: cb500018s_si_002.xls

Genes (50): TBX6, SFMBT2, TFAP2A, TPST2, OAS1, MAK, PIGU, RHOV, SMN2, SH3PXD2B, TRIM59, PUS7, NIN, TRIM24, PCNA, PDGFRA, LRP5, TERF2, PRKAG2, ZFP90, ZNF169, PTK2, SNX6, PAN2, ADGRL2, MEF2C, UHRF1, IFI6, ST6GALNAC4, YEATS4, RAI2, ZNF500, PITX3, PDE4C, NPAT, LPAR3, REST, P4HB, PSPC1, POU3F2, TP53INP2, SP8, RAPGEF4, TRIM68, MAPK9, TCF7L1, NOP2, SMARCA2, PHF5A, PKD1L2
Column: cb500018s_si_002.xls-Supplemental_Table_4-Unnamed_206
Caption: cb500018s_si_002.xls

Genes (51): PTPRJ, PRKCG, MBNL1, SMURF1, IGF1R, ZNF184, LRP5, UIMC1, PLA2G4D, TCF4, TERF2, TRIM13, NLGN1, UBB, PER1, PABPC4, ZMIZ2, NPAT, LRRN2, MAML2, PCYT1A, PDK1, SNRPC, P2RX4, TXK, NPM3, PLAAT3, SFPQ, PDE5A, ZFP90, TRIM68, RAPGEF4, ST8SIA4, RASD1, POU4F1, PARP4, RFFL, SOX17, TESC, RBBP8, PHF8, ZNF501, TFDP2, RND3, TRIM24, CAVIN1, SP9, MGST2, SIAH1, PDGFA, PIM2
Column: cb500018s_si_002.xls-Supplemental_Table_4-Unnamed_207
Caption: cb500018s_si_002.xls

Genes (48): PDGFRA, PLA2G4D, PDK2, ZNF423, TGIF1, PAH, SOX7, TCF7, LTA4H, MACC1, ZNF217, PINK1, SFRP1, SNX6, MAFA, TFR2, UBC, RDH10, RNGTT, PPP2R3A, TRIM24, NR3C1, RNF168, TFAP2A, NPM3, PAWR, P2RY1, MDFIC, UPF3B, SOX17, SUMO2, PLAGL1, PHF5A, MIER2, PELP1, RBL2, PRKG1, MAP3K1, PYDC1, SIN3A, ZNF502, UBB, SRP54, PIM2, ZMIZ2, RBM47, TXK, IGFBP5
Column: cb500018s_si_002.xls-Supplemental_Table_4-Unnamed_208
Caption: cb500018s_si_002.xls

Genes (46): ZNF423, MAP4K5, PDK1, VPS72, MAML2, NRCAM, SRP72, NR3C1, RBM5, TFDP2, SP110, NELFCD, IL23R, TCF7L1, PKN3, SOX17, MED30, TRIM5, PRMT2, NR3C2, SLC11A2, ZNF223, PHF8, MAK, PTPA, ROR2, TGFBR1, SFRP2, UHRF1, PLCD3, PAX6, MAFA, UBB, MRTFA, PITX3, UBC, SOX7, TG, P2RY2, RAC1, PER1, RASD1, PAN2, PLA2G6, RNF182, ZNF516
Column: cb500018s_si_002.xls-Supplemental_Table_4-Unnamed_209
Caption: cb500018s_si_002.xls

Genes (48): PLOD2, THAP1, NR3C2, ILF2, PDK2, MLXIPL, MAP3K1, RBBP8, SGK3, TGIF1, PLAGL1, SLC8A2, PARP4, NRBF2, PKIG, SOX7, SP110, ST3GAL2, ZNF23, RPS6KA2, MEF2C, TEAD2, TLK1, RAF1, PICK1, PHF5A, WDR5, RDH10, PHF13, NRG3, SP3, PRAME, PAX6, PFKFB1, UBC, RPS24, PLK4, MAPK1, ZNF518B, RELB, PBRM1, PRMT5, UIMC1, THBD, USP18, RNF187, MAK, TRIM68
Column: cb500018s_si_002.xls-Supplemental_Table_4-Unnamed_210
Caption: cb500018s_si_002.xls

Genes (48): USP18, PER1, UPF3B, INPP5B, TRIM69, PRKAG2, USP33, NRBF2, ZNF236, TFAP2A, PAWR, PHF5A, RFC2, PML, RDH12, ZNF556, SIN3A, MNT, MAP4K5, SKIC8, PHF8, TNIK, NT5C2, PIM2, PLAGL1, PBX1, NELFCD, PRNP, RAPGEF4, SP8, SP110, RPS6KA2, MAPK15, MAML2, PCLO, MIER2, NTNG1, TP53INP2, RBL2, MAPK1, TBCE, TNFRSF13C, PLS1, SLIT2, PLOD2, RRN3, RNF220, UBE2L3
Column: cb500018s_si_002.xls-Supplemental_Table_4-Unnamed_211
Caption: cb500018s_si_002.xls

Genes (46): RASD1, MTRR, PAX6, MITF, ZNF264, THAP1, RSPO3, PIM2, ZNF560, MAPK9, TPST2, RYK, INPP5K, NSD3, RNF41, PCNA, PLSCR2, PRTN3, TFDP2, TRERF1, PRKCG, USP34, PHF8, USP33, NUDT5, TBL1XR1, SIRT7, NT5C2, RFC2, MAP3K1, PITX3, SMARCA2, SP3, MAPK1, TRIM71, NTNG2, REST, UHRF1, MATK, PHF5A, RFC3, PMM1, SP9, SKIC8, PML, PBX4
Column: cb500018s_si_002.xls-Supplemental_Table_4-Unnamed_212
Caption: cb500018s_si_002.xls

Genes (48): PITX3, PYM1, VAPA, NUMA1, WRN, SAR1B, TRIM13, RNF7, MRTFA, PBRM1, TRIOBP, MBNL1, PIGO, UIMC1, OAS1, NUDT5, MAP4K5, IQGAP1, SP8, PNPLA3, POU4F1, TRIM24, SSU72, TBX1, TP53INP2, MATN1, SMURF1, ZNF562, MAPK15, PMM1, ZNF274, RFC4, PML, PHF8, PICK1, PSMA3, PCBD2, MXD1, RBBP8, PDCL, TGIF1, RFC3, SMARCA2, RGMB, PKIG, USP34, RTN4RL2, PRMT2
Column: cb500018s_si_002.xls-Supplemental_Table_4-Unnamed_213
Caption: cb500018s_si_002.xls

Genes (47): SP9, PITX3, PIGU, IRAK2, TTLL7, OAS1, ZNF304, PSMA4, RBM5, MAPK1, RLF, PDE4A, MDFIC, P2RX4, RXRA, NUPR1, SMURF1, STRN3, TBX6, PKIG, PRAME, WWC1, VAPA, PLAGL1, PMM1, POLE4, MXI1, MBNL1, PIM2, RPL13A, RFC4, SCN8A, PBX1, PRTN3, PNPLA8, TBL1XR1, MLXIPL, WNT1, SOX17, NELFCD, PCF11, TRIM24, MAPK6, ZNF579, TXK, UPF3B, TRIOBP
Column: cb500018s_si_002.xls-Supplemental_Table_4-Unnamed_214
Caption: cb500018s_si_002.xls

Genes (47): XBP1, PCGF6, VPS72, PML, TXK, PITX3, RHOV, WWC1, TSC22D3, RNF168, TBL1XR1, PBX4, TTLL9, PSMB2, OAS1, MAPK15, TBX1, WNT1, PDE4B, PRDM2, MORC3, NACA, TCF4, TRIM5, SNX6, PLAGL1, REST, MED30, PABPC4, MCOLN3, PSMA3, SSU72, WT1, ZNF586, RPL22L1, POMT2, ZNF362, MAPK9, PIK3R2, P4HA2, SP3, THAP1, UBB, SETD1A, POLI, RYK, IREB2
Column: cb500018s_si_002.xls-Supplemental_Table_4-Unnamed_215
Caption: cb500018s_si_002.xls

Genes (47): XBP1, POLR1B, ZNF37A, PDE4C, NAE1, PSMA4, TP53INP2, STRN3, TXK, P2RX4, TRIM68, PCNA, TBX6, PKIG, PAFAH1B1, P4HB, PPEF1, ITPR2, WDR5, PITX3, RPL9, RND3, RNGTT, PSMD4, TBX1, UBB, MEF2C, POU4F1, SOX17, MAPRE2, RGS10, SFPQ, YAP1, POLN, ZNF600, UBC, SALL4, RNF187, MUC20, TXNDC16, SPAST, MAPK9, PCBD2, PML, TCF7, PRKCG, WWC1
Column: cb500018s_si_002.xls-Supplemental_Table_4-Unnamed_216
Caption: cb500018s_si_002.xls

Genes (50): PDE5A, PRKG1, PRAME, MXI1, NARS2, POLR3A, RGS12, RPLP1, XBP1, TCF7L1, SOX7, RNGTT, ROR2, YAP1, YEATS4, POLR1B, PMM1, PLAGL1, PCF11, MEIG1, TBX6, MIER2, TRIM24, SKIC8, ZNF613, TCF4, PDE4A, MARK2, UBA2, PAH, TRIM69, P2RY1, TXNRD1, PSME2, XIAP, RPL13A, JAG1, SATB2, PSMB2, PPIG, POU4F1, MBNL1, UBE2L3, UBC, SGK3, SPOCK1, PABPC4, ZNF394, PLAAT3, TBL1XR1
Column: cb500018s_si_002.xls-Supplemental_Table_4-Unnamed_217
Caption: cb500018s_si_002.xls

Genes (50): POLR3A, PRAME, MITF, POLI, PDGFA, TBX1, ZNF669, METTL8, RPN1, PSMD4, MDFIC, PPIL4, PCGF6, POMT2, UHRF1, PML, UBB, PLA2G4D, PRMT2, PRDM2, MED30, TCF7, P4HB, RPL13A, RPL9, PTBP2, SCAP, ST8SIA4, PDE4B, PAN2, ZBTB22, SIRT3, YEATS4, PAH, XIAP, UBE2L3, KANK2, ZNF423, USP3, ROR2, SP110, YAP1, TEAD2, NSD3, TCF4, RGS20, MYO6, TRIM71, TXK, NCBP2
Column: cb500018s_si_002.xls-Supplemental_Table_4-Unnamed_218
Caption: cb500018s_si_002.xls

Genes (50): POLN, TRIOBP, PTK2, PRMT5, MYOCD, PCNA, PRAME, PARP4, MIP, PAFAH1B1, RPS24, ZBTB4, PPM1J, NCOA6, TERF2, PPEF1, SCUBE1, TBX6, PLA2G6, ZNF677, ZFYVE9, RRN3, SIRT7, ZFP90, RGS3, SP3, MRTFA, UHRF1, PRDM2, UIMC1, YAP1, KCNH8, PDE4C, PAN2, WRN, PRMT2, PDGFRA, ZNF430, TCF7L1, RPS15, STC1, POU4F1, MED30, TCF7, MEF2C, USP4, UBC, PSME2, UBB, RPLP1
Column: cb500018s_si_002.xls-Supplemental_Table_4-Unnamed_219
Caption: cb500018s_si_002.xls

Genes (49): PLAGL1, RPS6KA2, SLC22A5, ZNF423, RGS5, PARP4, UPF3B, PAWR, VPS54, UBC, NCOR2, PRDM2, PRMT5, MFAP4, SEMA3C, TCF7L1, ZSCAN32, WWC1, SP8, PRKCG, MLXIPL, MITF, STIL, TFAP2A, UIMC1, RPS18, ZNF700, RUNX1T1, KAT6A, TEAD2, PDE5A, PTPRJ, PPP2R3A, PRNP, KCNIP3, MEF2C, PRAME, TTLL7, RPP30, TCF4, PTK2, UBE2G1, PDK1, POLR1B, ZFYVE9, PRKAG2, ZC3H8, PDE4A, ZMIZ2
Column: cb500018s_si_002.xls-Supplemental_Table_4-Unnamed_220
Caption: cb500018s_si_002.xls

Genes (47): MUC20, PRNP, PROX2, MITF, PRKG1, TCF7, POLR3A, TFAP2A, KCNQ1, PYDC1, SP9, SULF2, PAWR, RPS15, TTLL9, SEMA6A, UBE2L3, PRMT2, PRDM2, PTK7, ZFP90, VPS72, TEAD2, ZNF713, PELP1, MRTFA, WRN, TFDP2, MIER2, NDST3, PRIM1, UPF3B, RHBDF1, PML, NACA, PBRM1, SMARCA2, PDE4B, ZNF423, RYK, PFKFB1, PAX6, RXRA, RPS23, PTPA, ZNF440, XBP1
Column: cb500018s_si_002.xls-Supplemental_Table_4-Unnamed_221
Caption: cb500018s_si_002.xls

Genes (47): KDR, POP1, UBE2L6, NEDD4L, ZIK1, PDE4C, SALL4, MITF, TFDP2, MLXIPL, ZNF445, TGIF1, XBP1, SMC5, PRMT2, TXK, TBX1, MLNR, TCF7L1, MXI1, RAC1, RPS18, VPS72, PROX2, PAX6, WDR5, UHRF1, PRMT5, PRKAG2, RPS24, SFRP1, PPP4R1, PER1, YAP1, PCBD2, SSU72, NAPG, RIF1, PMM1, ZNF717, PTPRJ, PSPC1, PRIM1, PBRM1, PGF, SAR1B, TESC
Column: cb500018s_si_002.xls-Supplemental_Table_4-Unnamed_222
Caption: cb500018s_si_002.xls

Genes (47): STRN3, PBX1, MMP11, MLXIPL, RAF1, PTBP2, TBX6, RNF128, UBA2, ZKSCAN5, YEATS4, PPIG, UIMC1, MRTFA, WDR5, PHLPP1, TEAD2, NCBP2, ZNF724, PBRM1, SCN8A, PDE5A, RPS23, UBE2Q2, PREP, SATB1, SKIC8, SFRP2, RPS6KA2, PCLO, KEAP1, PRNP, PRKCG, SPAST, PNPLA3, TFAP2A, NECTIN2, XIAP, NELFCD, ZNF460, TGIF1, PHF13, PSPC1, PRMT5, MYO6, PRMT2, NEIL2
Column: cb500018s_si_002.xls-Supplemental_Table_4-Unnamed_223
Caption: cb500018s_si_002.xls

Genes (46): KHSRP, MYOCD, PTPA, PROX2, SGPL1, UBE4B, NFIA, NSD3, TESC, RAPGEF4, ZMIZ2, PBX1, UBB, NELFCD, PRNP, PELP1, PTBP2, RPS24, ZC3H8, SETD1A, ZNF726, SPEF2, RNF168, PNPLA8, TFDP2, TCF7, MNT, PHF5A, MPZL1, SKIC8, PRMT5, PRKCG, UPF3B, PTK2, TBL1XR1, PICK1, PBX4, NCOA6, ZNF500, MLXIPL, PXN, THAP1, RPS7, PCNA, ZBTB22, SATB2
Column: cb500018s_si_002.xls-Supplemental_Table_4-Unnamed_224
Caption: cb500018s_si_002.xls

Genes (46): SH3PXD2B, WRN, PHF8, POLI, PRAME, ZBTB4, PBX4, PDGFA, UEVLD, NSD3, RASD1, TP53INP2, ZFP36L2, TFAP2A, RPS7, VPS72, CAVIN1, UBC, NCOR2, PRKG1, TGFBR1, KLF13, PER1, PCBD2, PSPC1, KAT6A, MUC20, TBX1, MRAS, SFPQ, SCAP, THAP1, TCF7L1, ZNF114, MORC3, ZNF501, PRNP, PYDC1, PIK3R2, RNF41, ZNF77, PRPS2, PROX2, NFKBIZ, RSL1D1, SRP54
Column: cb500018s_si_002.xls-Supplemental_Table_4-Unnamed_225
Caption: cb500018s_si_002.xls

Genes (46): TRIM24, RAB25, ZNF169, MXI1, PSMA3, RBBP8, PCF11, STEAP4, TEAD2, PROX2, UBE2G1, POLN, NACA, PINK1, ZNF502, PICK1, MOSPD3, TBX6, CAVIN1, THOC7, LDLRAD3, WWC1, TGFBRAP1, SIN3A, RRN3, PDGFRA, SGK3, WDR5, NECAB3, PYDC1, PRKG2, ZC3H8, TFDP2, PRDM2, ZNF784, PHF13, PCBD2, MTMR4, RYK, RNF7, UFC1, WRN, SEPSECS, SNU13, PRPSAP1, ZNF236
Column: cb500018s_si_002.xls-Supplemental_Table_4-Unnamed_226
Caption: cb500018s_si_002.xls

Genes (47): STK32B, PEX11G, ZFP90, PKD1L2, PRMT2, XBP1, RBM5, RAB3GAP1, PSMA4, SETD1A, PRIM1, PSPC1, TGFBR1, NKAP, MRAS, RUNX1T1, SIRT3, TCF4, TGIF1, TP53INP2, UBE2L3, SKIC8, ZNF184, RAB2B, SAMM50, TXK, PRPSAP2, PYDC1, MYO6, WWC1, PCGF6, PHF5A, ZSWIM7, MUC20, PITX3, UHRF1, ROR2, LEF1, TERF2, PCF11, ZNF516, POLR1B, ZNF789, RASD1, NEDD4L, NCBP2, SLC11A2
Column: cb500018s_si_002.xls-Supplemental_Table_4-Unnamed_227
Caption: cb500018s_si_002.xls

Genes (46): RAC1, RAF1, NSD3, PRRG4, SFMBT2, PRKAG2, REST, UBE2L6, PKIG, LEPR, MXD1, RXRA, SLC12A2, TGFBRAP1, YAP1, ZNF518B, POLR3A, NFIA, PHF8, PCNA, PHF13, ZNF217, ZNF799, NMI, NCOA6, PLAGL1, UBB, ZIK1, NELFCD, PRMT5, PSMB2, TCF7, UIMC1, TESC, TRA2A, SAR1B, PCGF6, XBP1, MYOCD, RBBP8, SIRT7, PSPC1, RPH3AL, CAVIN1, STK32C, MYO6
Column: cb500018s_si_002.xls-Supplemental_Table_4-Unnamed_228
Caption: cb500018s_si_002.xls

Paper: PMC4076021 (part 5 of 6)
